Paper: PMC11475969
Gene lists read by software from the paper's tables and supplementary files (Rummagene). Names were converted to human gene symbols, whatever the organism studied; row order is not kept.

Column: cancers-16-03264.nxml-Table_4-Regulated_Gene
Genes (7): CD207 CLEC4F MCEE NAGK NT5DC2 TKT UQCC5
